Paper: PMC8411113
Source: Rummagene, which extracts columns of genes from supplementary tables. Genes are given as human symbols even where the study used another organism, and not in the table's order.

Column: mmc2.xlsx-IPA_transcription_factors-Upstream_Transcription_Regulator_analysis_by_IPA_on_the_Blood_Plasma_proteins_of_mice_identified_by_mass_spectrometry
Caption: regulators upregulated in mouse plasma proteomes upon UVB treatment by Ingenuity pathway analysis (IPA) (**Table S2**)  Table S2. Predicted unfiltered upstream transcription regulators upregulated in mouse plasma proteomes upon UVB treatment by IPA, related to Figure 4A
Genes (97): AIRE, ARNT2, CEBPA, CEBPB, CEBPE, CREB3L1, CREB3L3, CTNNB1, EGR1, EPAS1, ETV4, ETV5, EZH2, FOS, FOXA2, FOXC2, FOXO1, FOXO3, GATA2, GATA4, GLI1, GLIS2, HAND2, HDAC2, HDAC6, HIF1A, HMGA1, HMGN1, HNF1A, HNF1B, HNF4A, HOXA10, HOXD3, HTT, IRF1, IRF2, JUN, KLF11, KLF4, MEF2C, MRTFA, MRTFB, MTPN, MYB, MYC, MYCN, NCOA1, NCOA2, NCOR1, NCOR2, NEUROG1, NFATC4, NFE2L2, NFKB1, NFKBIA, NKX2-1, NOTCH1, ONECUT1, PAX3, PML, POU2F1, PPARGC1A, PRDM1, RELA, RUNX2, SIM1, SMAD2, SMAD3, SMAD4, SMAD7, SMARCA4, SMARCB1, SNAI1, SNAI2, SOX4, SP1, SP3, SPDEF, SREBF1, SRF, STAT1, STAT3, STAT6, TAF4, TBP, TBX5, TCL1A, TFAP2C, TFCP2, TP53, TP73, TRIM24, TWIST1, USF1, USF2, VDR, WT1

Column: mmc4.xlsx-Fig_4J_Overlap-Unnamed_1
Caption: genes that affect the hypothalamus: IL6, LIF, IL-1β, NOS, Leptin, and LEP-R (Figure 4J; **Table S4**)  Table S4. Overlap of p53 binding genes (identified using ChIP-seq), UVB-affected keratinocyte genes (identified using GeneCards), and genes known to affect the hypothalamus, pituitary HPG and HPA axis, or gonadal HPG axis, related to Figure 4J
Genes (772): A2M, ABCB1, ABL2, ACACA, ADAM10, ADAM17, ADCY10, AGER, AHR, AIFM1, AKR1B1, AKR1C1, AKR1C2, AKR1C3, AKT1, ALB, ALDH3A1, ALDH9A1, ALOX12, ALOX15, ALOX5, ANTXR1, ANXA2, ANXA5, APAF1, APEX1, APRT, AQP1, AQP3, AREG, ASAH1, ASAH2, ASIP, ATF1, ATF2, ATG7, ATM, ATP2A2, ATP2B1, ATP2C1, ATR, ATRAID, BAD, BAK1, BAX, BCL2, BCL2A1, BCL2L1, BCL2L11, BCL3, BGLAP, BHLHE41, BID, BIRC2, BIRC3, BIRC5, BIRC7, BMAL1, BMP6, BNC1, BNIP3, BRAF, BRCA1, C5, CALCA, CALML3, CAMP, CARD16, CASP1, CASP10, CASP3, CASP4, CASP6, CASP7, CASP8, CASP9, CAT, CBLB, CCL17, CCL2, CCL20, CCL22, CCL27, CCL3, CCL5, CCN1, CCNA2, CCNB1, CCND1, CCNG1, CCR3, CCR7, CD28, CD36, CD44, CD46, CD53, CD58, CD63, CD69, CD80, CD86, CD93, CDC25A, CDC25C, CDH1, CDH2, CDH3, CDK1, CDK2, CDK4, CDKN1A, CDKN2A, CDX2, CEBPA, CEBPB, CERT1, CETN2, CFL1, CFLAR, CHEK1, CHEK2, CHUK, CINP, CIRBP, CKS1B, CLEC12A, CLEC6A, CLOCK, CNR1, CNR2, COL1A1, COL7A1, COMT, COP1, COX5A, CPOX, CR1, CREB1, CRH, CRIP1, CRP, CRTAC1, CRYAA, CSF2, CSF3, CSN1S1, CSNK2A1, CSNK2B, CSRP1, CSTA, CTSB, CTSG, CTSV, CXCL1, CXCL10, CXCL12, CXCL16, CXCL5, CXCL8, CXCL9, CXCR1, CXCR2, CXCR3, CXCR6, CYCS, CYP1A1, CYP1A2, CYP24A1, CYP26A1, CYP27A1, CYP27B1, CYP2B6, CYP2E1, CYP2R1, CYP3A5, CYP4A11, DBF4, DCT, DDB1, DDB2, DDIT3, DDT, DEFB1, DEFB103B, DEFB4A, DFFA, DHDH, DIABLO, DNMT1, DSG1, DSP, DTL, DUSP16, E2F1, ECE1, EDN1, EDN2, EDNRB, EEF1A1, EFNB2, EGF, EGFR, EGR1, EIF2AK3, EIF2AK4, EIF2S1, EIF4E, EIF4EBP1, EIF4EBP3, ELANE, ELAVL1, ELK1, ELN, ENDOG, ENO1, EP300, EPHA3, ERCC1, ERCC2, ERCC3, ERCC4, ERCC5, ERCC6, ERCC8, ESR1, EXO1, EZH2, FABP5, FAM111B, FAP, FAS, FASLG, FBLN2, FBLN5, FBN1, FBN2, FCGR3B, FDX1, FDXR, FEN1, FERMT1, FGF2, FGF3, FGF7, FGFR2, FLG, FLG2, FLT4, FMOD, FOS, FOXM1, FOXO1, FOXO3, FOXP2, FOXP3, FURIN, FYN, G6PD, GADD45A, GADD45B, GATA3, GC, GDF15, GEN1, GJA1, GLI1, GLI2, GNAI1, GNB1, GNGT1, GPNMB, GPR132, GRK2, GSR, GSTM1, GSTT1, GTF2H1, GTF2H2, GTF2H3, GTF2H4, GTF2H5, GZMB, H2AC18, H2AX, H3-3A, H3-3B, H3-4, H3C1, H3C10, H3C11, H3C12, H3C13, H3C14, H3C15, H3C2, H3C3, H3C4, H3C6, H3C7, H3C8, HAL, HAS2, HAS3, HBEGF, HGF, HIF1A, HIPK2, HMGB1, HMOX1, HNRNPA1, HPRT1, HRH1, HRNR, HSD11B1, HSF1, HSP90AB1, HSPA1A, HSPA4, HSPA8, HSPB1, HSPBP1, HTRA2, ICAM1, ICAM3, ID1, ID2, ID3, IDH1, IER3, IFI16, IFI27, IFNA1, IFNA2, IFNB1, IFNG, IGF1, IGF1R, IGFBP7, IKBKB, IL10, IL12A, IL12B, IL13, IL15, IL17A, IL17B, IL17F, IL18, IL1A, IL1B, IL1R1, IL1RAPL2, IL1RN, IL2, IL20, IL22, IL22RA1, IL23A, IL23R, IL2RA, IL3, IL33, IL33R, IL4, IL4R, IL5, IL6, IL7, IL9, ING1, ING2, IRF7, ITCH, ITGA3, ITGA6, ITGAL, IVL, JAK1, JUN, JUNB, JUP, KCNK9, KDM5A, KDM5B, KDR, KEAP1, KIDINS220, KITLG, KLF4, KLF6, KLK11, KLK5, KLK7, KNG1, KRT1, KRT10, KRT14, KRT16, KRT17, KRT19, KRT5, KRT7, LAMA1, LAMP1, LAMP3, LCE1D, LCE1E, LCE1F, LCE2B, LCE3E, LCN2, LCT, LELP1, LEP, LEPR, LGALS1, LGALS7, LIF, LIG1, LIG4, LILRB2, LILRB4, LORICRIN, LOX, LRP2, LTA, LTB4R2, MAOA, MAP2K1, MAP2K4, MAP3K20, MAPK1, MAPK10, MAPK11, MAPK12, MAPK13, MAPK14, MAPK3, MAPK8, MAPK8IP3, MAPK9, MAPKAP1, MAPKAPK2, MC1R, MC5R, MCL1, MDM2, MFAP4, MIF, MITF, MLH1, MME, MMP1, MMP10, MMP12, MMP14, MMP2, MMP3, MMP7, MMP9, MPO, MRC2, MSH2, MSH6, MSRA, MSRB1, MTHFR, MTOR, MUC1, MUS81, MX1, NADK, NANOS2, NAT1, NAT2, NFATC1, NFE2L1, NFE2L2, NFKB1, NFKBIA, NGF, NGFR, NLRP1, NOD2, NOP53, NOS1, NOS2, NOS3, NQO1, NR1H2, NR1I2, NR2C2, NR4A2, NRF1, NRP1, NTF3, NTF4, NUAK1, NUDT1, OCLN, ODC1, OGG1, ORAI1, P2RX1, P2RX2, P2RX3, P2RX4, P2RX5, P2RX6, P2RX7, P2RY1, P2RY11, P2RY12, P2RY13, P2RY2, P2RY4, P2RY6, PAH, PAK4, PARG, PARK7, PARP1, PBK, PCNA, PCSK1, PDCD2, PECAM1, PERP, PEX19, PFKFB3, PGK1, PI3, PIAS4, PIK3CA, PIK3CG, PIK3R1, PIK3R2, PIK3R3, PIK3R4, PLA2G4A, PLA2G6, PLAU, PLAUR, PLCG1, PLEK, PLG, PLK3, PLP2, PMAIP1, POLH, POLI, POLR2L, POMC, POU5F1, PPARA, PPARD, PPARG, PPBP, PPIF, PPIG, PPP1R13L, PPP2CA, PRDX1, PRDX4, PRDX5, PRKAA2, PRKAB1, PRKCA, PRKCB, PRKCD, PRKCE, PRKCG, PRKCH, PRKCI, PRKCQ, PRKCZ, PRKD1, PRKD3, PRKDC, PRKN, PRNP, PRSS1, PRTN3, PSIP1, PSMC4, PTAFR, PTCH1, PTEN, PTGER1, PTGER4, PTGS1, PTGS2, PTK2, PTPA, PTPN3, PUM1, PUM2, PYCARD, RAC1, RAD18, RAD23B, RAF1, RARA, RARG, RASSF3, RB1, RBP4, REL, RELA, RETN, REV3L, REXO2, RGN, RHOA, RHOB, RNASE1, RNASE3, RND3, RNPC3, RO60, ROCK1, RPL11, RPS6KA3, RPS6KA5, RPS6KB1, RPTOR, RRM2B, RSF1, RTKN2, RXRA, RXRG, S100A7, S100A8, S100A9, S100B, SCG5, SDC2, SDHA, SELE, SELENOH, SELL, SELP, SEMA4D, SERPINB13, SERPINB4, SESN2, SFN, SGCB, SHC1, SIK2, SIRT1, SIRT4, SIRT6, SLC23A1, SLC23A2, SLC25A17, SLC6A12, SLC6A4, SLC6A6, SLC7A2, SNCA, SNRNP70, SOD1, SOD2, SOX10, SOX2, SOX9, SP1, SPARC, SPHK1, SPINK5, SPRR1B, SPRR2A, SPRR2B, SPRR2D, SPTLC1, SPTLC2, SQSTM1, SSB, ST14, ST8SIA1, STARD3, STAT3, STAT4, STK11, STX2, STX3, TAGLN, TANK, TCEA3, TERT, TFAP2A, TFF1, TFPI, TGFA, TGFB1, TGIF1, TGM1, THBD, THBS1, TIMP1, TIMP2, TIMP3, TLR3, TLR4, TLR9, TMPO, TNF, TNFRSF10D, TNFRSF1A, TNFRSF6B, TNFSF10, TOPBP1, TP53, TP63, TP73, TPO, TRAF2, TRAP1, TREX2, TRG, TRIM21, TRIM29, TRIM32, TRIM69, TRPM2, TRPV1, TSC22D1, TSPO, TUBB, TXN, TXNRD1, TYR, TYRP1, UBE2A, UBE2B, UBE2D1, UBE2E1, UBE2M, UBE3A, UBE4A, UBE4B, UCN, UGCG, UGT1A1, UNG, USB1, USF1, USF2, UVSSA, VCAM1, VCAN, VDR, VEGFA, VIP, VRK1, VWF, WNT2, WWOX, XDH, XIAP, XPA, XPC, XRCC1, XRCC2, XRCC3, XRCC6, ZBTB17, ZC3H12A, ZMYM2, ZNF185

Column: mmc4.xlsx-Fig_4J_Overlap-Unnamed_2
Genes (82): ABL1, ANOS1, AXL, BAG5, BCAR3, BCL2, CCNA1, CCNB1, CCNB2, CCNE1, CDKN1A, CDKN1B, CDKN1C, CHD7, CNTF, CRADD, CSF2, CTF1, DUSP6, ERBB3, FAT2, FEZF1, FGF17, FGF8, FGFR1, FLRT3, FYN, GNRH1, GNRHR, HRAS, HSP90AB1, HSPA2, IER3, IL11, IL17RD, IL1B, IL6, KISS1, KISS1R, LEP, LEPR, LIF, LOC107987457, MCL1, MDM2, MICOS10-NBL1, NF2, NOMO2, NOS1, NOS2, NR0B1, NSMF, ODC1, OSM, OSMR, OTUD4, PCSK1, PGBD3, PHLDA2, PMAIP1, PNPLA6, POLR3A, POLR3B, PPP1R15A, PROK2, PROKR2, RNF216, SCNM1, SEMA3A, SFN, SMN2, SOX10, SPRY4, STUB1, TAC3, TACR3, TNF, TNFAIP3, TP53, TUBB3, WDR11, WEE1

Column: mmc4.xlsx-Fig_4J_Overlap-Unnamed_3
Genes (6): IL1B, IL6, LIF, OSM, OSMR, TNF

Column: mmc4.xlsx-Fig_4J_Overlap-After_the_overlap
Genes (488): ABCB1, ABL2, ACACA, ADAM10, ADAM17, AHR, AIFM1, AKR1B1, AKR1C2, AKR1C3, AKT1, ALDH3A1, ALOX5, ANTXR1, ANXA2, ANXA5, APAF1, APEX1, APRT, AQP3, ASAH1, ATF1, ATF2, ATG7, ATM, ATP2A2, ATP2C1, ATR, BAD, BAX, BCL2, BCL2A1, BCL2L1, BCL2L11, BCL3, BHLHE41, BIRC2, BIRC3, BIRC5, BIRC7, BMAL1, BMP6, BNC1, BNIP3, BRAF, CALML3, CARD16, CASP1, CASP10, CASP7, CASP8, CAT, CBLB, CCL27, CCL3, CCND1, CCNG1, CCR7, CD28, CD36, CD44, CD53, CD58, CD69, CD80, CD86, CDC25A, CDC25C, CDH1, CDH3, CDK1, CDKN1A, CEBPA, CFL1, CFLAR, CHEK1, CHEK2, CIRBP, CKS1B, CLEC12A, CLOCK, CNR1, CNR2, COL1A1, COL7A1, CPOX, CREB1, CRIP1, CRTAC1, CSRP1, CSTA, CTSB, CTSG, CXCL1, CXCL12, CXCL8, CXCR2, CXCR3, CXCR6, CYCS, CYP1A1, CYP26A1, CYP2R1, DBF4, DDB1, DDB2, DDIT3, DIABLO, DNMT1, DSP, DTL, DUSP16, ECE1, EDN1, EDN2, EDNRB, EEF1A1, EFNB2, EGF, EGFR, EIF2AK3, EIF2AK4, EIF2S1, EIF4E, EIF4EBP1, ELAVL1, ELN, ENO1, EP300, EPHA3, ERCC1, ERCC3, ERCC5, ESR1, FABP5, FAP, FAS, FASLG, FBLN2, FBLN5, FBN1, FBN2, FDXR, FERMT1, FGF2, FGF3, FGFR2, FLT4, FOS, FOXM1, FOXO1, FOXO3, FOXP2, FURIN, FYN, G6PD, GADD45A, GADD45B, GATA3, GDF15, GLI1, GLI2, GNAI1, GNB1, GPNMB, GPR132, GSR, GSTT1, GTF2H1, GTF2H3, GTF2H4, GTF2H5, GZMB, HAS2, HAS3, HBEGF, HGF, HIF1A, HIPK2, HMGB1, HMOX1, HNRNPA1, HRH1, HSF1, HSP90AB1, HSPA4, HSPA8, HSPB1, ICAM1, ID1, ID2, ID3, IDH1, IER3, IFI16, IFNA2, IFNG, IGF1, IGF1R, IGFBP7, IKBKB, IL12A, IL12B, IL15, IL17B, IL18, IL1R1, IL1RAPL2, IL1RN, IL20, IL22RA1, IL23A, IL23R, IL2RA, IL33, IL4, IL4R, IL7, ING1, ING2, ITCH, ITGA3, ITGA6, ITGAL, IVL, JAK1, JUN, JUNB, JUP, KCNK9, KDM5A, KDM5B, KDR, KEAP1, KIDINS220, KITLG, KLF4, KLF6, KRT10, KRT17, KRT19, KRT5, KRT7, LAMA1, LAMP1, LAMP3, LCE1E, LCE1F, LCT, LGALS1, LGALS7, LIG1, LIG4, LOX, LRP2, LTA, LTB4R2, MAOA, MAP2K1, MAP2K4, MAPK1, MAPK10, MAPK11, MAPK12, MAPK14, MAPK8, MAPK8IP3, MAPK9, MAPKAP1, MAPKAPK2, MDM2, MFAP4, MIF, MITF, MLH1, MME, MMP14, MMP2, MMP9, MRC2, MSH2, MSRA, MTOR, MUC1, MUS81, MX1, NADK, NAT2, NFATC1, NFE2L1, NFE2L2, NFKB1, NFKBIA, NGF, NGFR, NLRP1, NOD2, NOS3, NQO1, NR1H2, NR1I2, NR2C2, NR4A2, NRF1, NRP1, NTF3, NUAK1, NUDT1, OCLN, OGG1, ORAI1, P2RX1, P2RX4, P2RX6, P2RX7, P2RY1, P2RY2, P2RY4, P2RY6, PAK4, PARK7, PARP1, PBK, PERP, PFKFB3, PGK1, PIK3CA, PIK3R1, PIK3R3, PIK3R4, PLA2G4A, PLA2G6, PLAU, PLAUR, PLCG1, PLEK, PLK3, PLP2, PMAIP1, POLH, POLR2L, POU5F1, PPARA, PPARD, PPARG, PPIF, PPIG, PPP1R13L, PPP2CA, PRDX1, PRDX5, PRKAA2, PRKAB1, PRKCA, PRKCB, PRKCD, PRKCE, PRKCH, PRKCI, PRKCQ, PRKCZ, PRKDC, PSIP1, PSMC4, PTAFR, PTEN, PTGER4, PTGS2, PTK2, PTPN3, PUM1, PUM2, RAC1, RAD18, RAD23B, RAF1, RARA, RARG, RASSF3, RB1, REL, RELA, REV3L, REXO2, RHOA, RHOB, RND3, ROCK1, RPL11, RPS6KA3, RPS6KA5, RPS6KB1, RPTOR, RRM2B, RSF1, RTKN2, RXRA, SDC2, SELL, SEMA4D, SESN2, SFN, SIK2, SIRT1, SIRT4, SIRT6, SLC23A2, SLC25A17, SLC6A4, SLC6A6, SNCA, SNRNP70, SOD1, SOD2, SOX2, SOX9, SP1, SPARC, SPHK1, SPINK5, SPRR1B, SQSTM1, ST14, ST8SIA1, STAT3, STAT4, STK11, STX2, STX3, TANK, TCEA3, TFAP2A, TFF1, TFPI, TGFA, TGFB1, TGIF1, THBS1, TIMP2, TLR3, TMPO, TNF, TNFRSF10D, TNFRSF1A, TNFSF10, TOPBP1, TP53, TP63, TP73, TPO, TRAF2, TRAP1, TRIM21, TRIM29, TRPM2, TSC22D1, TSPO, TUBB, TXN, TXNRD1, UBE2B, UBE2E1, UBE3A, UBE4A, UBE4B, UGCG, UNG, USB1, USF1, USF2, UVSSA, VCAN, VDR, VEGFA, VIP, VRK1, VWF, WNT2, WWOX, XDH, XIAP, XPC, XRCC1, XRCC6, ZBTB17, ZC3H12A, ZMYM2, ZNF185

Column: mmc4.xlsx-Fig_4J_Overlap-Unnamed_10
Genes (20): ANOS1, AXL, CHD7, CTF1, DUSP6, FGF8, FGFR1, FLRT3, IL17RD, KISS1, NSMF, OSMR, OTUD4, PNPLA6, POLR3A, POLR3B, RNF216, SEMA3A, SPRY4, TUBB3

Column: mmc4.xlsx-Fig_4J_Overlap-Unnamed_15
Genes (6): IL1B, IL6, LEP, LEPR, LIF, NOS1

Column: mmc5.xlsx-Primer_Sequence-Mouse_Real_Time-PCR_Primers
Caption: of eight female mice for 45 days using the vaginal smear method (Caligioni, 2009) (**Figure S3**)  Table S5. Sequences of oligonucleotide used for this study, related to Figures 3E, 3F, 4D, and 4E and Figures S3B, S5G, and SI
Genes (24): AKR1C3, AMH, AMHR2, AR, CRH, CYB5A, CYP11B1, CYP11B2, CYP17A1, CYP19A1, CYP21A2, ESR1, ESR2, FDX1, FDXR, HSD17B1, HSD17B3, HSD3B1, HSD3B2, IL6, LIF, NOS1, PGR, POR

Column: mmc3.xlsx-Overlap_Fig_4A-Unnamed_1
Caption: overlap of these three lists indicated that p53 is a potential regulator (Figure 4A; **Table S3**)  Table S3. Overlap of the upstream transcription regulators upregulated in mouse plasma proteomes upon UVB treatment by IPA with the top 10 UVB-related transcription factors identified by GeneCards and with the list of skin regulators involved in UVB response identified by GeneCards, related to Figure 4A
Genes (10): AKT1, EGF, EGFR, IGF1, IL6, STAT3, TGFB1, TNF, TP53, VEGFA

Column: mmc3.xlsx-Overlap_Fig_4A-Unnamed_2
Genes (10): AKT1, EGFR, IFNG, IL10, IL6, PTEN, STAT3, TGFB1, TNF, TP53

Column: mmc3.xlsx-Overlap_Fig_4A-Unnamed_5
Genes (37): AIRE, CEBPA, CEBPB, CEBPE, CTNNB1, EGR1, ETV4, ETV5, EZH2, FOXC2, FOXO1, GLI1, HDAC2, HDAC6, HTT, JUN, KLF11, KLF4, NCOA2, PML, PPARGC1A, PRDM1, RUNX2, SMAD2, SMAD3, SNAI1, SNAI2, SPDEF, SREBF1, STAT1, STAT6, TFAP2C, TP73, TWIST1, USF1, USF2, VDR

Column: mmc3.xlsx-Overlap_Fig_4A-Unnamed_8
Genes (6): AKT1, EGFR, IL6, STAT3, TGFB1, TNF
